Gene lists read by software from the paper's tables and supplementary files (Rummagene). Names were converted to human gene symbols, whatever the organism studied; row order is not kept.

Genes (10): C2 MT-ND1 MT-ND2 MT-ND3 MT-ND4 MT-ND5 RPS12 RPS3 TRIM63 TWF1
Column: supp_079088.121_Supplemetal_Table_S2.xlsx-Sheet1-Unnamed_0
Caption: Supplemental Material

Paper: PMC9202582
